Gene lists read by software from the paper's tables and supplementary files (Rummagene). Names were converted to human gene symbols, whatever the organism studied; row order is not kept.

Genes (56): PAWR RYK FADS1 RBM39 PBX4 HECW2 COTL1 HS6ST3 FIGNL1 AHNAK NTAN1 ATP5IF1 SKI TMEM132D ELOVL2 ZPR1 ROBO2 TMEM258 EML1 MCUB CSNK1G1 ITGA8 FADS2 CHFR IRAG1 GAREM1 ARSB POLQ FRK B4GALT5 IFT140 TMEM39A MTCL1 PKNOX2 NINJ1 MAN1A2 CDC7 ISX SUGP2 PDXDC1 CACNA2D4 LOC105379561 TMEM14C RAMP3 CTNNA3 STX8 IGFBP2 JMJD1C MYRF TMEM100 OLFM3 SMIM20 PLPP3 SCP2 LIPC FOXK1
Column: Table_1.DOCX-2-Unnamed_7
Caption: al., 2014; Kettunen et al., 2016. Details of the contributing researches are summarized in **Supplementary Tables S1**  Click here for additional data file

Paper: PMC9992541
